Paper: PMC5012826
Source: Rummagene, which extracts columns of genes from supplementary tables. Genes are given as human symbols even where the study used another organism, and not in the table's order.

Column: PAMJ-24-58.nxml--Installation_de_l_aménorrhée
Caption: descriptive, on a noté un pourcentage cumulé de 60,3% d'ACI après la 3ème Cure (**Tableau 2**)  Timing de l'aménorrhée dans notre sérieC1C2C3C4C5C6TOTAL
Genes (5): C4A, C5, C3, C2, C6
